Paper: PMC3694871 (part 2 of 2)
Gene lists read by software from the paper's tables and supplementary files (Rummagene). Names were converted to human gene symbols, whatever the organism studied; row order is not kept.

Column: pone.0067980.s002.csv--Symbol
Caption: The final dGene list includes 2257 genes from the ten classes (Table 1 and **Table S1**)  (CSV)  Click here for additional data file
Genes (2139): A2M A2ML1 AAK1 ABHD10 ABL1 ABL2 ACE ACE2 ACKR1 ACKR3 ACKR5 ACP1 ACR ACVR1 ACVR1B ACVR1C ACVR2A ACVR2B ACVRL1 ACY1 ADAM10 ADAM11 ADAM12 ADAM15 ADAM17 ADAM18 ADAM19 ADAM2 ADAM20 ADAM21 ADAM22 ADAM23 ADAM28 ADAM29 ADAM30 ADAM32 ADAM33 ADAM7 ADAM8 ADAM9 ADAMDEC1 ADAMTS1 ADAMTS10 ADAMTS12 ADAMTS13 ADAMTS14 ADAMTS15 ADAMTS16 ADAMTS17 ADAMTS18 ADAMTS19 ADAMTS2 ADAMTS20 ADAMTS3 ADAMTS4 ADAMTS5 ADAMTS6 ADAMTS7 ADAMTS8 ADAMTS9 ADCK1 ADCK2 ADCK5 ADCYAP1R1 ADGRA1 ADGRA2 ADGRA3 ADGRB1 ADGRB2 ADGRB3 ADGRD1 ADGRD2 ADGRE1 ADGRE2 ADGRE3 ADGRF1 ADGRF3 ADGRF4 ADGRF5 ADGRG1 ADGRG2 ADGRG3 ADGRG4 ADGRG5 ADGRG6 ADGRG7 ADGRL1 ADGRL2 ADGRL3 ADGRL4 ADGRV1 ADORA1 ADORA2A ADORA2B ADORA3 ADRA1A ADRA1B ADRA1D ADRA2A ADRA2B ADRA2C ADRB1 ADRB2 ADRB3 AEBP1 AFG3L2 AGBL1 AGBL2 AGBL3 AGBL4 AGBL5 AGT AGTPBP1 AGTR1 AGTR2 AKT1 AKT2 AKT3 ALK ALPK1 ALPK2 ALPK3 AMBP AMHR2 AMZ1 AMZ2 ANKK1 ANOS1 ANPEP APEH APH1B APLNR APLP2 APP APPL2 AR ARAF ASPRV1 ASTL ATG4A ATG4B ATG4C ATG4D ATM ATP23 ATR ATXN3 ATXN3L AURKA AURKB AURKC AVP AVPR1A AVPR1B AVPR2 AXL AZU1 BACE1 BACE2 BAP1 BCKDK BCR BDKRB1 BDKRB2 BIRC5 BIRC6 BIRC7 BLK BLMH BMP1 BMP2K BMPR1A BMPR1B BMPR2 BMX BRAF BRCC3 BRD2 BRD3 BRD4 BRDT BRS3 BRSK1 BRSK2 BTK BUB1 BUB1B C1R C1RL C1S C2 C3 C3AR1 C4A C4B C5 C5AR1 C5AR2 CALCR CALCRL CAMK1 CAMK1D CAMK1G CAMK2A CAMK2B CAMK2D CAMK2G CAMK4 CAMKK1 CAMKK2 CAMKV CAPN1 CAPN10 CAPN11 CAPN12 CAPN13 CAPN14 CAPN15 CAPN2 CAPN3 CAPN5 CAPN6 CAPN7 CAPN8 CAPN9 CARD16 CARD18 CARD8 CASK CASP1 CASP10 CASP12 CASP14 CASP2 CASP3 CASP4 CASP5 CASP6 CASP7 CASP8 CASP9 CASR CAST CCKAR CCKBR CCR1 CCR10 CCR2 CCR3 CCR4 CCR5 CCR6 CCR7 CCR8 CCR9 CCRL2 CD109 CD27 CDC14A CDC14B CDC25A CDC25B CDC25C CDC42BPA CDC42BPB CDC42BPG CDC7 CDK1 CDK10 CDK11A CDK11B CDK12 CDK13 CDK14 CDK15 CDK16 CDK17 CDK18 CDK19 CDK2 CDK20 CDK3 CDK4 CDK5 CDK6 CDK7 CDK8 CDK9 CDKL1 CDKL2 CDKL3 CDKL4 CDKL5 CDKN3 CELA1 CELA2A CELA2B CELA3A CELA3B CELSR1 CELSR2 CELSR3 CFB CFD CFI CHEK1 CHEK2 CHRM1 CHRM2 CHRM3 CHRM4 CHRM5 CHUK CILK1 CIT CLK1 CLK2 CLK3 CLK4 CLPP CLTRN CMA1 CMKLR1 CMKLR2 CNDP1 CNDP2 CNR1 CNR2 COL28A1 COL6A3 COL7A1 COPS5 COQ8A COQ8B CORIN CPA1 CPA2 CPA3 CPA4 CPA5 CPA6 CPAMD8 CPB1 CPB2 CPD CPE CPM CPN1 CPN2 CPO CPQ CPVL CPXM1 CPXM2 CPZ CRHR1 CRHR2 CRIM1 CSF1R CSK CSNK1A1 CSNK1A1L CSNK1D CSNK1E CSNK1G1 CSNK1G2 CSNK1G3 CSNK2A1 CSNK2A2 CST1 CST11 CST2 CST3 CST4 CST5 CST6 CST7 CST8 CST9 CST9L CSTA CSTB CSTL1 CTRB1 CTRB2 CTRC CTRL CTSA CTSB CTSC CTSD CTSE CTSF CTSG CTSH CTSK CTSL CTSO CTSS CTSV CTSW CTSZ CX3CR1 CXCR1 CXCR2 CXCR3 CXCR4 CXCR5 CXCR6 CYLD CYSLTR1 CYSLTR2 DAPK1 DAPK2 DAPK3 DCD DCLK1 DCLK2 DCLK3 DDR1 DDR2 DESI1 DESI2 DHH DMPK DNPEP DPEP1 DPEP2 DPEP3 DPP10 DPP3 DPP4 DPP6 DPP7 DPP8 DPP9 DRD1 DRD2 DRD3 DRD4 DRD5 DSTYK DUSP1 DUSP10 DUSP11 DUSP12 DUSP14 DUSP15 DUSP16 DUSP18 DUSP19 DUSP2 DUSP21 DUSP22 DUSP23 DUSP26 DUSP29 DUSP3 DUSP4 DUSP5 DUSP6 DUSP7 DUSP8 DUSP9 DYRK1A DYRK1B DYRK2 DYRK3 DYRK4 ECE1 ECE2 ECEL1 EDNRA EDNRB EEF2K EGFR EIF2AK1 EIF2AK2 EIF2AK3 EIF2AK4 EIF3F ELANE ENDOU ENPEP EPHA1 EPHA10 EPHA2 EPHA3 EPHA4 EPHA5 EPHA6 EPHA7 EPHA8 EPHB1 EPHB2 EPHB3 EPHB4 EPHB6 EPM2A EPPIN ERAP1 ERAP2 ERBB2 ERBB3 ERBB4 ERMP1 ERN1 ERN2 ESPL1 ESR1 ESR2 ESRRA ESRRB ESRRG F10 F11 F12 F2 F2R F2RL1 F2RL2 F2RL3 F7 F9 FAN1 FAP FASTK FER FES FETUB FFAR1 FFAR2 FFAR3 FFAR4 FGFR1 FGFR2 FGFR3 FGFR4 FGR FLT1 FLT3 FLT4 FOLH1 FPR1 FPR2 FPR3 FRK FSHR FURIN FYN FZD1 FZD10 FZD2 FZD3 FZD4 FZD5 FZD6 FZD7 FZD8 FZD9 GABBR1 GABBR2 GAK GALR1 GALR2 GALR3 GCGR GGH GGT1 GGT5 GGT6 GGT7 GGTLC1 GGTLC2 GGTLC3 GHRHR GHSR GIPR GLP1R GLP2R GNRHR GPBAR1 GPER1 GPR101 GPR119 GPR12 GPR132 GPR135 GPR139 GPR141 GPR142 GPR143 GPR146 GPR148 GPR149 GPR15 GPR150 GPR151 GPR152 GPR153 GPR156 GPR157 GPR158 GPR160 GPR161 GPR162 GPR17 GPR171 GPR173 GPR174 GPR176 GPR179 GPR18 GPR183 GPR19 GPR20 GPR21 GPR22 GPR25 GPR26 GPR27 GPR3 GPR31 GPR32 GPR33 GPR34 GPR35 GPR37 GPR37L1 GPR39 GPR4 GPR42 GPR45 GPR50 GPR52 GPR55 GPR6 GPR61 GPR62 GPR63 GPR65 GPR68 GPR75 GPR78 GPR82 GPR83 GPR84 GPR85 GPR87 GPR88 GPRC5A GPRC5B GPRC5C GPRC5D GPRC6A GPX1 GRK1 GRK2 GRK3 GRK4 GRK5 GRK6 GRK7 GRM1 GRM2 GRM3 GRM4 GRM5 GRM6 GRM7 GRM8 GRPR GSK3A GSK3B GZMA GZMB GZMH GZMK GZMM HABP2 HASPIN HCAR1 HCAR2 HCAR3 HCK HCRTR1 HCRTR2 HGF HGFAC HIPK1 HIPK2 HIPK3 HIPK4 HM13 HMSD HNF4A HNF4G HP HPN HPR HRG HRH1 HRH2 HRH3 HRH4 HSPA5 HSPB8 HTR1A HTR1B HTR1D HTR1E HTR1F HTR2A HTR2B HTR2C HTR4 HTR5A HTR6 HTR7 HTRA1 HTRA2 HTRA3 HTRA4 HUNK IDE IGF1R IHH IKBKB IKBKE ILK IMMP1L IMMP2L INSR INSRR IRAK1 IRAK2 IRAK3 IRAK4 ITIH1 ITIH2 ITIH3 ITIH4 ITIH5 ITIH6 ITK JAK1 JAK2 JAK3 JOSD1 JOSD2 KALRN KDR KEL KISS1R KIT KLK1 KLK10 KLK11 KLK12 KLK13 KLK14 KLK15 KLK2 KLK3 KLK4 KLK5 KLK6 KLK7 KLK8 KLK9 KLKB1 KNG1 KSR1 KSR2 KY LAP3 LATS1 LATS2 LCK LCN1 LGMN LGR4 LGR5 LGR6 LHCGR LIMK1 LIMK2 LMLN LMTK1 LMTK2 LMTK3 LNPEP LOC102724197 LONP1 LONP2 LPA LPAR1 LPAR2 LPAR3 LPAR4 LPAR5 LPAR6 LRRK1 LRRK2 LTA4H LTB4R LTB4R2 LTF LTK LVRN LXN LYN MAK MALT1 MAP2K1 MAP2K2 MAP2K3 MAP2K4 MAP2K5 MAP2K6 MAP2K7 MAP3K1 MAP3K10 MAP3K11 MAP3K12 MAP3K13 MAP3K14 MAP3K15 MAP3K19 MAP3K2 MAP3K20 MAP3K3 MAP3K4 MAP3K5 MAP3K6 MAP3K7 MAP3K8 MAP3K9 MAP4K1 MAP4K2 MAP4K3 MAP4K4 MAP4K5 MAPK1 MAPK10 MAPK11 MAPK12 MAPK13 MAPK14 MAPK15 MAPK3 MAPK4 MAPK6 MAPK7 MAPK8 MAPK9 MAPKAPK2 MAPKAPK3 MAPKAPK5 MARK1 MARK2 MARK3 MARK4 MAS1 MAS1L MASP1 MASP2 MAST1 MAST2 MAST3 MAST4 MASTL MATK MBTPS1 MBTPS2 MC1R MC2R MC3R MC4R MC5R MCHR1 MCHR2 MELK MEP1A MEP1B MERTK MEST MET METAP1 METAP1D METAP2 MINK1 MIP MIPEP MKNK1 MKNK2 MLKL MLNR MME MMEL1 MMP1 MMP10 MMP11 MMP12 MMP13 MMP14 MMP15 MMP16 MMP17 MMP19 MMP2 MMP20 MMP21 MMP23B MMP24 MMP25 MMP26 MMP27 MMP28 MMP3 MMP7 MMP8 MMP9 MOK MOS MPND MRGPRD MRGPRE MRGPRF MRGPRG MRGPRX1 MRGPRX2 MRGPRX3 MRGPRX4 MST1 MST1R MT3 MTM1 MTMR1 MTMR10 MTMR11 MTMR12 MTMR14 MTMR2 MTMR3 MTMR4 MTMR6 MTMR7 MTMR8 MTMR9 MTNR1A MTNR1B MTOR MUSK MYLK MYLK2 MYLK3 MYLK4 MYO3A MYO3B MYSM1 NAALAD2 NAALADL1 NAALADL2 NAIP NAPSA NEK1 NEK10 NEK11 NEK2 NEK3 NEK4 NEK5 NEK6 NEK7 NEK8 NEK9 NIM1K NLK NLN NMBR NMUR1 NMUR2 NPBWR1 NPBWR2 NPEPL1 NPEPPS NPFFR1 NPFFR2 NPSR1 NPY1R NPY2R NPY5R NR0B1 NR0B2 NR1D1 NR1D2 NR1H2 NR1H3 NR1H4 NR1I2 NR1I3 NR2C1 NR2C2 NR2E1 NR2E3 NR2F1 NR2F2 NR2F6 NR3C1 NR3C2 NR4A1 NR4A2 NR4A3 NR5A1 NR5A2 NR6A1 NRBP1 NRBP2 NRDC NRK NTRK1 NTRK2 NTRK3 NTSR1 NTSR2 NUAK1 NUAK2 OBSCN OMA1 OPN1LW OPN1MW OPN1MW2 OPN1SW OPN3 OPN4 OPN5 OPRD1 OPRK1 OPRL1 OPRM1 OPRPN OR10A2 OR10A3 OR10A4 OR10A5 OR10A6 OR10A7 OR10AC1 OR10AD1 OR10AG1 OR10C1 OR10D3 OR10G2 OR10G3 OR10G4 OR10G6 OR10G7 OR10G8 OR10G9 OR10H1 OR10H2 OR10H3 OR10H4 OR10H5 OR10J1 OR10J4 OR10J5 OR10K1 OR10K2 OR10P1 OR10Q1 OR10R2 OR10S1 OR10T2 OR10V1 OR10W1 OR10X1 OR10Z1 OR11A1 OR11G2 OR11H1 OR11H12 OR11H2 OR11H4 OR11H6 OR11H7 OR11L1 OR12D2 OR12D3 OR13A1 OR13C2 OR13C3 OR13C4 OR13C5 OR13C8 OR13C9 OR13D1 OR13F1 OR13G1 OR13H1 OR13J1 OR14A16 OR14A2 OR14C36 OR14I1 OR14J1 OR14K1 OR14L1 OR1A1 OR1A2 OR1B1 OR1C1 OR1D2 OR1D4 OR1D5 OR1E1 OR1E2 OR1F1 OR1G1 OR1I1 OR1J1 OR1J2 OR1J4 OR1K1 OR1L1 OR1L3 OR1L4 OR1L6 OR1L8 OR1M1 OR1N1 OR1N2 OR1Q1 OR1S1 OR1S2 OR2A1 OR2A12 OR2A14 OR2A2 OR2A25 OR2A4 OR2A42 OR2A5 OR2A7 OR2AE1 OR2AG1 OR2AG2 OR2AJ1 OR2AK2 OR2AP1 OR2AT4 OR2B11 OR2B2 OR2B3 OR2B6 OR2B8 OR2C1 OR2C3 OR2D2 OR2D3 OR2F1 OR2F2 OR2G2 OR2G3 OR2G6 OR2H1 OR2H2 OR2I1 OR2J1 OR2J2 OR2J3 OR2K2 OR2L13 OR2L2 OR2L3 OR2L5 OR2L8 OR2M2 OR2M3 OR2M4 OR2M5 OR2M7 OR2S2 OR2T1 OR2T10 OR2T11 OR2T12 OR2T2 OR2T27 OR2T29 OR2T3 OR2T33 OR2T34 OR2T35 OR2T4 OR2T5 OR2T6 OR2T7 OR2T8 OR2V1 OR2V2 OR2W1 OR2W3 OR2Y1 OR2Z1 OR3A1 OR3A2 OR3A3 OR4A15 OR4A16 OR4A47 OR4A5 OR4B1 OR4C11 OR4C12 OR4C13 OR4C15 OR4C16 OR4C3 OR4C45 OR4C46 OR4C5 OR4C6 OR4D1 OR4D10 OR4D11 OR4D2 OR4D5 OR4D6 OR4D9 OR4E1 OR4E2 OR4F15 OR4F16 OR4F17 OR4F21 OR4F29 OR4F3 OR4F5 OR4F6 OR4K1 OR4K13 OR4K14 OR4K15 OR4K17 OR4K2 OR4K3 OR4K5 OR4L1 OR4M1 OR4M2 OR4N2 OR4N4 OR4N5 OR4P4 OR4Q2 OR4Q3 OR4S1 OR4S2 OR4X1 OR4X2 OR51A2 OR51A4 OR51A7 OR51B2 OR51B4 OR51B5 OR51B6 OR51C1 OR51D1 OR51E1 OR51E2 OR51F1 OR51F2 OR51G1 OR51G2 OR51I1 OR51I2 OR51L1 OR51M1 OR51Q1 OR51S1 OR51T1 OR51V1 OR52A1 OR52A5 OR52B2 OR52B4 OR52B6 OR52D1 OR52E1 OR52E2 OR52E4 OR52E5 OR52E6 OR52E8 OR52H1 OR52I1 OR52I2 OR52J3 OR52K1 OR52K2 OR52L1 OR52M1 OR52N1 OR52N2 OR52N4 OR52N5 OR52P1 OR52R1 OR52W1 OR56A1 OR56A3 OR56A4 OR56A5 OR56B1 OR56B2 OR56B4 OR5A1 OR5A2 OR5AC2 OR5AK2 OR5AL1 OR5AN1 OR5AP2 OR5AR1 OR5AS1 OR5AU1 OR5B12 OR5B17 OR5B2 OR5B21 OR5B3 OR5C1 OR5D13 OR5D14 OR5D16 OR5D18 OR5D3 OR5F1 OR5H1 OR5H14 OR5H15 OR5H2 OR5H6 OR5I1 OR5J2 OR5K1 OR5K2 OR5K3 OR5K4 OR5L1 OR5L2 OR5M1 OR5M10 OR5M11 OR5M3 OR5M8 OR5M9 OR5P2 OR5P3 OR5T1 OR5T2 OR5T3 OR5V1 OR5W2 OR6A2 OR6B1 OR6B2 OR6B3 OR6C1 OR6C2 OR6C3 OR6C4 OR6C6 OR6C65 OR6C68 OR6C70 OR6C74 OR6C75 OR6C76 OR6F1 OR6J1 OR6K2 OR6K3 OR6K6 OR6M1 OR6N1 OR6N2 OR6P1 OR6Q1 OR6S1 OR6T1 OR6V1 OR6X1 OR6Y1 OR7A10 OR7A17 OR7A5 OR7C1 OR7C2 OR7D2 OR7D4 OR7E24 OR7G1 OR7G2 OR7G3 OR8A1 OR8B12 OR8B2 OR8B3 OR8B4 OR8B8 OR8D1 OR8D2 OR8D4 OR8G1 OR8G5 OR8H1 OR8H2 OR8H3 OR8I2 OR8J1 OR8J2 OR8J3 OR8K1 OR8K3 OR8K5 OR8S1 OR8U1 OR8U3 OR8U8 OR8U9 OR9A2 OR9A4 OR9G1 OR9G4 OR9G9 OR9I1 OR9K2 OR9Q1 OR9Q2 OSGEP OSGEPL1 OSR1 OTUB1 OTUB2 OTUD5 OTUD7A OTUD7B OVCH1 OVCH2 OXER1 OXGR1 OXSR1 OXTR P2RY1 P2RY10 P2RY11 P2RY12 P2RY13 P2RY14 P2RY2 P2RY4 P2RY6 P2RY8 PAK1 PAK2 PAK3 PAK4 PAK5 PAK6 PAMR1 PAN2 PAPLN PAPPA PAPPA2 PARK7 PARL PASK PBK PCSK1 PCSK1N PCSK2 PCSK4 PCSK5 PCSK6 PCSK7 PCSK9 PDGFRA PDGFRB PDIK1L PDK1 PDK2 PDK3 PDK4 PDPK1 PEAK1 PEBP1 PEPD PGA3 PGA4 PGA5 PGC PGPEP1 PGPEP1L PGR PHEX PHKG1 PHKG2 PI15 PI16 PI3 PIGK PIK3C2A PIK3C2B PIK3C2G PIK3C3 PIK3CA PIK3CB PIK3CD PIK3CG PIK3R1 PIK3R2 PIK3R3 PIK3R4 PIK3R5 PIK3R6 PIM1 PIM2 PIM3 PINK1 PITRM1 PKDCC PKMYT1 PKN1 PKN2 PKN3 PLAT PLAU PLG PLK1 PLK2 PLK3 PLK4 PM20D1 PM20D2 PMPCA PMPCB PNCK POMK PPARA PPARD PPARG PRAG1 PRCP PREP PREPL PRKAA1 PRKAA2 PRKACA PRKACB PRKACG PRKCA PRKCB PRKCD PRKCE PRKCG PRKCH PRKCI PRKCQ PRKCZ PRKD1 PRKD2 PRKD3 PRKDC PRKG1 PRKG2 PRKX PRLHR PROC PROKR1 PROKR2 PROZ PRP4K PRSS1 PRSS12 PRSS16 PRSS2 PRSS21 PRSS22 PRSS23 PRSS27 PRSS3 PRSS33 PRSS35 PRSS36 PRSS37 PRSS38 PRSS41 PRSS48 PRSS50 PRSS53 PRSS54 PRSS55 PRSS56 PRSS57 PRSS58 PRSS8 PRTN3 PSEN1 PSEN2 PSKH1 PSKH2 PSMA1 PSMA2 PSMA3 PSMA4 PSMA5 PSMA6 PSMA7 PSMA8 PSMB1 PSMB10 PSMB11 PSMB2 PSMB3 PSMB4 PSMB5 PSMB6 PSMB7 PSMB8 PSMB9 PSMC1 PSMC2 PSMC5 PSMD14 PSMD7 PSMF1 PTAFR PTEN PTGDR PTGDR2 PTGER1 PTGER2 PTGER3 PTGER4 PTGFR PTGIR PTH1R PTH2R PTK2 PTK2B PTK6 PTK7 PTP4A1 PTP4A2 PTP4A3 PTPDC1 PTPN1 PTPN11 PTPN12 PTPN13 PTPN14 PTPN18 PTPN2 PTPN20 PTPN21 PTPN22 PTPN23 PTPN3 PTPN4 PTPN5 PTPN6 PTPN7 PTPN9 PTPRA PTPRB PTPRC PTPRD PTPRE PTPRF PTPRG PTPRH PTPRJ PTPRK PTPRM PTPRN PTPRN2 PTPRO PTPRQ PTPRR PTPRS PTPRT PTPRU PTPRZ1 PTPRZ2 PXK PZP QPCT QRFPR R3HDML RAF1 RARA RARB RARG RCE1 RECK RELN REN RET RGR RHBDD1 RHBDL1 RHBDL2 RHBDL3 RHO RIOK1 RIOK2 RIOK3 RIPK1 RIPK2 RIPK3 RIPK4 RNASEL RNGTT RNPEP RNPEPL1 ROCK1 ROCK2 ROR1 ROR2 RORA RORB RORC ROS1 RPS6KA1 RPS6KA2 RPS6KA3 RPS6KA4 RPS6KA5 RPS6KA6 RPS6KB1 RPS6KB2 RPS6KC1 RPS6KL1 RRH RSKR RXFP1 RXFP2 RXFP3 RXFP4 RXRA RXRB RXRG RYK S1PR1 S1PR2 S1PR3 S1PR4 S1PR5 SBF1 SBF2 SBK1 SBK2 SBK3 SCPEP1 SCRN1 SCRN2 SCRN3 SCTR SCYL1 SCYL2 SCYL3 SEC11A SEC11C SENP1 SENP2 SENP3 SENP5 SENP6 SENP7 SENP8 SERPINA1 SERPINA10 SERPINA11 SERPINA12 SERPINA2 SERPINA3 SERPINA4 SERPINA5 SERPINA6 SERPINA7 SERPINA9 SERPINB1 SERPINB10 SERPINB11 SERPINB12 SERPINB13 SERPINB2 SERPINB3 SERPINB4 SERPINB5 SERPINB6 SERPINB7 SERPINB8 SERPINB9 SERPINC1 SERPIND1 SERPINE1 SERPINE2 SERPINE3 SERPINF1 SERPINF2 SERPING1 SERPINH1 SERPINI1 SERPINI2 SGK1 SGK2 SGK3 SHH SIK1 SIK2 SIK3 SLK SLPI SMG1 SMO SNRK SPCS1 SPCS2 SPCS3 SPEG SPG7 SPINK1 SPINK13 SPINK14 SPINK2 SPINK4 SPINK5 SPINK6 SPINK7 SPINK8 SPINK9 SPINT1 SPINT2 SPINT3 SPINT4 SPOCK1 SPOCK2 SPOCK3 SPPL2A SPPL2B SPPL2C SPPL3 SRC SRMS SRPK1 SRPK2 SRPK3 SSH1 SSH2 SSH3 SSTR1 SSTR2 SSTR3 SSTR4 SSTR5 ST14 STAMBP STAMBPL1 STK10 STK11 STK16 STK17A STK17B STK24 STK25 STK26 STK3 STK31 STK32A STK32B STK32C STK33 STK35 STK36 STK38 STK38L STK39 STK4 STK40 STRADA STRADB STYK1 STYX STYXL1 SUCNR1 SYK TAAR1 TAAR2 TAAR5 TAAR6 TAAR8 TAAR9 TACR1 TACR2 TACR3 TAF1 TAF1L TAOK1 TAOK2 TAOK3 TAS1R1 TAS1R2 TAS1R3 TAS2R1 TAS2R10 TAS2R13 TAS2R14 TAS2R16 TAS2R19 TAS2R20 TAS2R3 TAS2R30 TAS2R31 TAS2R38 TAS2R39 TAS2R4 TAS2R40 TAS2R41 TAS2R42 TAS2R43 TAS2R45 TAS2R46 TAS2R5 TAS2R50 TAS2R60 TAS2R7 TAS2R8 TAS2R9 TASP1 TBCK TBK1 TBXA2R TEC TEK TESK1 TESK2 TEX14 TFPI TFPI2 TFRC TGFBR1 TGFBR2 THOP1 THRA THRB TIE1 TIMP1 TIMP2 TIMP3 TIMP4 TINAG TINAGL1 TLK1 TLK2 TLL1 TLL2 TMPRSS11A TMPRSS11B TMPRSS11D TMPRSS11E TMPRSS11F TMPRSS12 TMPRSS13 TMPRSS15 TMPRSS2 TMPRSS3 TMPRSS4 TMPRSS5 TMPRSS6 TMPRSS7 TMPRSS9 TNFAIP3 TNFAIP8 TNIK TNK1 TNK2 TNNI3K TNS1 TNS2 TNS3 TNS4 TP53RK TPP1 TPP2 TPSAB1 TPSB2 TPSD1 TPSG1 TPTE TPTE2 TRHDE TRHR TRIAP1 TRIB1 TRIB2 TRIB3 TRIO TRPM6 TRPM7 TRRAP TSHR TSSK1B TSSK2 TSSK3 TSSK4 TSSK6 TTBK1 TTBK2 TTK TTN TXK TYK2 TYRO3 TYSND1 UCHL1 UCHL3 UCHL5 UFSP1 UFSP2 UHMK1 ULK1 ULK2 ULK3 ULK4 UMODL1 USP1 USP10 USP11 USP12 USP13 USP14 USP15 USP16 USP17L1 USP17L2 USP17L3 USP17L5 USP18 USP19 USP2 USP20 USP21 USP22 USP24 USP25 USP26 USP27X USP28 USP29 USP3 USP30 USP31 USP32 USP33 USP34 USP35 USP36 USP37 USP38 USP39 USP4 USP40 USP42 USP43 USP44 USP45 USP46 USP47 USP48 USP49 USP5 USP50 USP51 USP53 USP54 USP6 USP7 USP8 USP9X USP9Y UTS2R VCPIP1 VDR VIPR1 VIPR2 VN1R1 VN1R2 VN1R3 VN1R4 VN1R5 VRK1 VRK2 VRK3 WEE1 WFDC1 WFDC10A WFDC10B WFDC11 WFDC12 WFDC13 WFDC2 WFDC3 WFDC5 WFDC6 WFDC8 WFDC9 WFIKKN1 WFIKKN2 WHR1 WNK1 WNK2 WNK3 WNK4 XCR1 XIAP XPNPEP1 XPNPEP2 XPNPEP3 YES1 YME1L1 YOD1 ZAP70 ZMPSTE24 ZRANB1

Column: pone.0067980.s002.csv--symbol_from_authority
Caption: The final dGene list includes 2257 genes from the ten classes (Table 1 and **Table S1**)  (CSV)  Click here for additional data file
Genes (2132): A2M A2ML1 AAK1 ABHD10 ABL1 ABL2 ACE ACE2 ACKR1 ACKR3 ACKR5 ACP1 ACR ACVR1 ACVR1B ACVR1C ACVR2A ACVR2B ACVRL1 ACY1 ADAM10 ADAM11 ADAM12 ADAM15 ADAM17 ADAM18 ADAM19 ADAM2 ADAM20 ADAM21 ADAM22 ADAM23 ADAM28 ADAM29 ADAM30 ADAM32 ADAM33 ADAM7 ADAM8 ADAM9 ADAMDEC1 ADAMTS1 ADAMTS10 ADAMTS12 ADAMTS13 ADAMTS14 ADAMTS15 ADAMTS16 ADAMTS17 ADAMTS18 ADAMTS19 ADAMTS2 ADAMTS20 ADAMTS3 ADAMTS4 ADAMTS5 ADAMTS6 ADAMTS7 ADAMTS8 ADAMTS9 ADCK1 ADCK2 ADCK5 ADCYAP1R1 ADGRA1 ADGRA2 ADGRA3 ADGRB1 ADGRB2 ADGRB3 ADGRD1 ADGRD2 ADGRE1 ADGRE2 ADGRE3 ADGRF1 ADGRF3 ADGRF4 ADGRF5 ADGRG1 ADGRG2 ADGRG3 ADGRG4 ADGRG5 ADGRG6 ADGRG7 ADGRL1 ADGRL2 ADGRL3 ADGRL4 ADGRV1 ADORA1 ADORA2A ADORA2B ADORA3 ADRA1A ADRA1B ADRA1D ADRA2A ADRA2B ADRA2C ADRB1 ADRB2 ADRB3 AEBP1 AFG3L2 AGBL1 AGBL2 AGBL3 AGBL4 AGBL5 AGT AGTPBP1 AGTR1 AGTR2 AKT1 AKT2 AKT3 ALK ALPK1 ALPK2 ALPK3 AMBP AMHR2 AMZ1 AMZ2 ANKK1 ANOS1 ANPEP AOPEP APEH APH1B APLNR APLP2 APP APPL2 AR ARAF ASPRV1 ASTL ATG4A ATG4B ATG4C ATG4D ATM ATP23 ATR ATXN3 ATXN3L AURKA AURKB AURKC AVP AVPR1A AVPR1B AVPR2 AXL AZU1 BACE1 BACE2 BAP1 BCKDK BCR BDKRB1 BDKRB2 BIRC5 BIRC6 BIRC7 BLK BLMH BMP1 BMP2K BMPR1A BMPR1B BMPR2 BMX BRAF BRCC3 BRD2 BRD3 BRD4 BRDT BRS3 BRSK1 BRSK2 BTK BUB1 BUB1B C1R C1RL C1S C2 C3 C3AR1 C4A C4B C5 C5AR1 C5AR2 CALCR CALCRL CAMK1 CAMK1D CAMK1G CAMK2A CAMK2B CAMK2D CAMK2G CAMK4 CAMKK1 CAMKK2 CAMKV CAPN1 CAPN10 CAPN11 CAPN12 CAPN13 CAPN14 CAPN15 CAPN2 CAPN3 CAPN5 CAPN6 CAPN7 CAPN8 CAPN9 CARD16 CARD18 CARD8 CASK CASP1 CASP10 CASP12 CASP14 CASP2 CASP3 CASP4 CASP5 CASP6 CASP7 CASP8 CASP9 CASR CAST CCKAR CCKBR CCR1 CCR10 CCR2 CCR3 CCR4 CCR5 CCR6 CCR7 CCR8 CCR9 CCRL2 CD109 CD27 CDC14A CDC14B CDC25A CDC25B CDC25C CDC42BPA CDC42BPB CDC42BPG CDC7 CDK1 CDK10 CDK11A CDK11B CDK12 CDK13 CDK14 CDK15 CDK16 CDK17 CDK18 CDK19 CDK2 CDK20 CDK3 CDK4 CDK5 CDK6 CDK7 CDK8 CDK9 CDKL1 CDKL2 CDKL3 CDKL4 CDKL5 CDKN3 CELA1 CELA2A CELA2B CELA3A CELA3B CELSR1 CELSR2 CELSR3 CFB CFD CFI CHEK1 CHEK2 CHRM1 CHRM2 CHRM3 CHRM4 CHRM5 CHUK CILK1 CIT CLK1 CLK2 CLK3 CLK4 CLPP CLTRN CMA1 CMKLR1 CMKLR2 CNDP1 CNDP2 CNR1 CNR2 COL28A1 COL6A3 COL7A1 COPS5 COQ8A COQ8B CORIN CPA1 CPA2 CPA3 CPA4 CPA5 CPA6 CPAMD8 CPB1 CPB2 CPD CPE CPM CPN1 CPN2 CPO CPQ CPVL CPXM1 CPXM2 CPZ CRHR1 CRHR2 CRIM1 CSF1R CSK CSNK1A1 CSNK1A1L CSNK1D CSNK1E CSNK1G1 CSNK1G2 CSNK1G3 CSNK2A1 CSNK2A2 CST1 CST11 CST2 CST3 CST4 CST5 CST6 CST7 CST8 CST9 CST9L CSTA CSTB CSTL1 CTRB1 CTRB2 CTRC CTRL CTSA CTSB CTSC CTSD CTSE CTSF CTSG CTSH CTSK CTSL CTSO CTSS CTSV CTSW CTSZ CX3CR1 CXCR1 CXCR2 CXCR3 CXCR4 CXCR5 CXCR6 CYLD CYSLTR1 CYSLTR2 DAPK1 DAPK2 DAPK3 DCD DCLK1 DCLK2 DCLK3 DDR1 DDR2 DESI1 DESI2 DHH DMPK DNPEP DPEP1 DPEP2 DPEP3 DPP10 DPP3 DPP4 DPP6 DPP7 DPP8 DPP9 DRD1 DRD2 DRD3 DRD4 DRD5 DSTYK DUSP1 DUSP10 DUSP11 DUSP12 DUSP14 DUSP15 DUSP16 DUSP18 DUSP19 DUSP2 DUSP21 DUSP22 DUSP23 DUSP26 DUSP29 DUSP3 DUSP4 DUSP5 DUSP6 DUSP7 DUSP8 DUSP9 DYRK1A DYRK1B DYRK2 DYRK3 DYRK4 ECE1 ECE2 ECEL1 EDNRA EDNRB EEF2K EGFR EIF2AK1 EIF2AK2 EIF2AK3 EIF2AK4 EIF3F ELANE ENDOU ENPEP EPHA1 EPHA10 EPHA2 EPHA3 EPHA4 EPHA5 EPHA6 EPHA7 EPHA8 EPHB1 EPHB2 EPHB3 EPHB4 EPHB6 EPM2A EPPIN ERAP1 ERAP2 ERBB2 ERBB3 ERBB4 ERMP1 ERN1 ERN2 ESPL1 ESR1 ESR2 ESRRA ESRRB ESRRG F10 F11 F12 F2 F2R F2RL1 F2RL2 F2RL3 F7 F9 FAN1 FAP FASTK FER FES FETUB FFAR1 FFAR2 FFAR3 FFAR4 FGFR1 FGFR2 FGFR3 FGFR4 FGR FLT1 FLT3 FLT4 FOLH1 FPR1 FPR2 FPR3 FRK FSHR FURIN FYN FZD1 FZD10 FZD2 FZD3 FZD4 FZD5 FZD6 FZD7 FZD8 FZD9 GABBR1 GABBR2 GAK GALR1 GALR2 GALR3 GCGR GGH GGT1 GGT5 GGT6 GGT7 GGTLC1 GGTLC2 GGTLC3 GHRHR GHSR GIPR GLP1R GLP2R GNRHR GPBAR1 GPER1 GPR101 GPR119 GPR12 GPR132 GPR135 GPR139 GPR141 GPR142 GPR143 GPR146 GPR148 GPR149 GPR15 GPR150 GPR151 GPR152 GPR153 GPR156 GPR157 GPR158 GPR160 GPR161 GPR162 GPR17 GPR171 GPR173 GPR174 GPR176 GPR179 GPR18 GPR183 GPR19 GPR20 GPR21 GPR22 GPR25 GPR26 GPR27 GPR3 GPR31 GPR32 GPR33 GPR34 GPR35 GPR37 GPR37L1 GPR39 GPR4 GPR42 GPR45 GPR50 GPR52 GPR55 GPR6 GPR61 GPR62 GPR63 GPR65 GPR68 GPR75 GPR78 GPR82 GPR83 GPR84 GPR85 GPR87 GPR88 GPRC5A GPRC5B GPRC5C GPRC5D GPRC6A GPX1 GRK1 GRK2 GRK3 GRK4 GRK5 GRK6 GRK7 GRM1 GRM2 GRM3 GRM4 GRM5 GRM6 GRM7 GRM8 GRPR GSK3A GSK3B GZMA GZMB GZMH GZMK GZMM HABP2 HASPIN HCAR1 HCAR2 HCAR3 HCK HCRTR1 HCRTR2 HGF HGFAC HIPK1 HIPK2 HIPK3 HIPK4 HM13 HMSD HNF4A HNF4G HP HPN HPR HRG HRH1 HRH2 HRH3 HRH4 HSPA5 HSPB8 HTR1A HTR1B HTR1D HTR1E HTR1F HTR2A HTR2B HTR2C HTR4 HTR5A HTR6 HTR7 HTRA1 HTRA2 HTRA3 HTRA4 HUNK IDE IGF1R IHH IKBKB IKBKE ILK IMMP1L IMMP2L INSR INSRR IRAK1 IRAK2 IRAK3 IRAK4 ITIH1 ITIH2 ITIH3 ITIH4 ITIH5 ITIH6 ITK JAK1 JAK2 JAK3 JOSD1 JOSD2 KALRN KDR KEL KISS1R KIT KLK1 KLK10 KLK11 KLK12 KLK13 KLK14 KLK15 KLK2 KLK3 KLK4 KLK5 KLK6 KLK7 KLK8 KLK9 KLKB1 KNG1 KSR1 KSR2 KY LAP3 LATS1 LATS2 LCK LCN1 LGMN LGR4 LGR5 LGR6 LHCGR LIMK1 LIMK2 LMLN LMTK1 LMTK2 LMTK3 LNPEP LOC102724197 LONP1 LONP2 LPA LPAR1 LPAR2 LPAR3 LPAR4 LPAR5 LPAR6 LRRK1 LRRK2 LTA4H LTB4R LTB4R2 LTF LTK LXN LYN MAK MALT1 MAP2K1 MAP2K2 MAP2K3 MAP2K4 MAP2K5 MAP2K6 MAP2K7 MAP3K1 MAP3K10 MAP3K11 MAP3K12 MAP3K13 MAP3K14 MAP3K15 MAP3K19 MAP3K2 MAP3K3 MAP3K4 MAP3K5 MAP3K6 MAP3K7 MAP3K8 MAP3K9 MAP4K1 MAP4K2 MAP4K3 MAP4K4 MAP4K5 MAPK1 MAPK10 MAPK11 MAPK12 MAPK13 MAPK14 MAPK15 MAPK3 MAPK4 MAPK6 MAPK7 MAPK8 MAPK9 MAPKAPK2 MAPKAPK3 MAPKAPK5 MARK1 MARK2 MARK3 MARK4 MAS1 MAS1L MASP1 MASP2 MAST1 MAST2 MAST3 MAST4 MASTL MATK MBTPS1 MBTPS2 MC1R MC2R MC3R MC4R MC5R MCHR1 MCHR2 MELK MEP1A MEP1B MERTK MEST MET METAP1 METAP1D METAP2 MINK1 MIP MIPEP MKNK1 MKNK2 MLKL MLNR MME MMEL1 MMP1 MMP10 MMP11 MMP12 MMP13 MMP14 MMP15 MMP16 MMP17 MMP19 MMP2 MMP20 MMP21 MMP23B MMP24 MMP25 MMP26 MMP27 MMP28 MMP3 MMP7 MMP8 MMP9 MOK MOS MPND MRGPRD MRGPRE MRGPRF MRGPRG MRGPRX1 MRGPRX2 MRGPRX3 MRGPRX4 MST1 MST1R MT3 MTM1 MTMR1 MTMR10 MTMR11 MTMR12 MTMR14 MTMR2 MTMR3 MTMR4 MTMR6 MTMR7 MTMR8 MTMR9 MTNR1A MTNR1B MTOR MUSK MYLK MYLK2 MYLK3 MYLK4 MYO3A MYO3B MYSM1 NAALAD2 NAALADL1 NAALADL2 NAIP NAPSA NEK1 NEK10 NEK11 NEK2 NEK3 NEK4 NEK5 NEK6 NEK7 NEK8 NEK9 NLK NLN NMBR NMUR1 NMUR2 NPBWR1 NPBWR2 NPEPL1 NPEPPS NPFFR1 NPFFR2 NPSR1 NPY1R NPY2R NPY5R NR0B1 NR0B2 NR1D1 NR1D2 NR1H2 NR1H3 NR1H4 NR1I2 NR1I3 NR2C1 NR2C2 NR2E1 NR2E3 NR2F1 NR2F2 NR2F6 NR3C1 NR3C2 NR4A1 NR4A2 NR4A3 NR5A1 NR5A2 NR6A1 NRBP1 NRBP2 NRDC NRK NTRK1 NTRK2 NTRK3 NTSR1 NTSR2 NUAK1 NUAK2 OBSCN OMA1 OPN1LW OPN1MW OPN1MW2 OPN1SW OPN3 OPN4 OPN5 OPRD1 OPRK1 OPRL1 OPRM1 OPRPN OR10A2 OR10A3 OR10A4 OR10A5 OR10A6 OR10A7 OR10AC1 OR10AD1 OR10AG1 OR10C1 OR10D3 OR10G2 OR10G3 OR10G4 OR10G6 OR10G7 OR10G8 OR10G9 OR10H1 OR10H2 OR10H3 OR10H4 OR10H5 OR10J1 OR10J4 OR10J5 OR10K1 OR10K2 OR10P1 OR10Q1 OR10R2 OR10S1 OR10T2 OR10V1 OR10W1 OR10X1 OR10Z1 OR11A1 OR11G2 OR11H1 OR11H12 OR11H2 OR11H4 OR11H6 OR11H7 OR11L1 OR12D2 OR12D3 OR13A1 OR13C2 OR13C3 OR13C4 OR13C5 OR13C8 OR13C9 OR13D1 OR13F1 OR13G1 OR13H1 OR13J1 OR14A16 OR14A2 OR14C36 OR14I1 OR14J1 OR14K1 OR14L1 OR1A1 OR1A2 OR1B1 OR1C1 OR1D2 OR1D4 OR1D5 OR1E1 OR1E2 OR1F1 OR1G1 OR1I1 OR1J1 OR1J2 OR1J4 OR1K1 OR1L1 OR1L3 OR1L4 OR1L6 OR1L8 OR1M1 OR1N1 OR1N2 OR1Q1 OR1S1 OR1S2 OR2A1 OR2A12 OR2A14 OR2A2 OR2A25 OR2A4 OR2A42 OR2A5 OR2A7 OR2AE1 OR2AG1 OR2AG2 OR2AJ1 OR2AK2 OR2AP1 OR2AT4 OR2B11 OR2B2 OR2B3 OR2B6 OR2B8 OR2C1 OR2C3 OR2D2 OR2D3 OR2F1 OR2F2 OR2G2 OR2G3 OR2G6 OR2H1 OR2H2 OR2I1 OR2J1 OR2J2 OR2J3 OR2K2 OR2L13 OR2L2 OR2L3 OR2L5 OR2L8 OR2M2 OR2M3 OR2M4 OR2M5 OR2M7 OR2S2 OR2T1 OR2T10 OR2T11 OR2T12 OR2T2 OR2T27 OR2T29 OR2T3 OR2T33 OR2T34 OR2T35 OR2T4 OR2T5 OR2T6 OR2T7 OR2T8 OR2V1 OR2V2 OR2W1 OR2W3 OR2Y1 OR2Z1 OR3A1 OR3A2 OR3A3 OR4A15 OR4A16 OR4A47 OR4A5 OR4B1 OR4C11 OR4C12 OR4C13 OR4C15 OR4C16 OR4C3 OR4C45 OR4C46 OR4C5 OR4C6 OR4D1 OR4D10 OR4D11 OR4D2 OR4D5 OR4D6 OR4D9 OR4E1 OR4E2 OR4F15 OR4F16 OR4F17 OR4F21 OR4F29 OR4F3 OR4F5 OR4F6 OR4K1 OR4K13 OR4K14 OR4K15 OR4K17 OR4K2 OR4K3 OR4K5 OR4L1 OR4M1 OR4M2 OR4N2 OR4N4 OR4N5 OR4P4 OR4Q2 OR4Q3 OR4S1 OR4S2 OR4X1 OR4X2 OR51A2 OR51A4 OR51A7 OR51B2 OR51B4 OR51B5 OR51B6 OR51C1 OR51D1 OR51E1 OR51E2 OR51F1 OR51F2 OR51G1 OR51G2 OR51I1 OR51I2 OR51L1 OR51M1 OR51Q1 OR51S1 OR51T1 OR51V1 OR52A1 OR52A5 OR52B2 OR52B4 OR52B6 OR52D1 OR52E1 OR52E2 OR52E4 OR52E5 OR52E6 OR52E8 OR52H1 OR52I1 OR52I2 OR52J3 OR52K1 OR52K2 OR52L1 OR52M1 OR52N1 OR52N2 OR52N4 OR52N5 OR52P1 OR52R1 OR52W1 OR56A1 OR56A3 OR56A4 OR56A5 OR56B1 OR56B2 OR56B4 OR5A1 OR5A2 OR5AC2 OR5AK2 OR5AL1 OR5AN1 OR5AP2 OR5AR1 OR5AS1 OR5AU1 OR5B12 OR5B17 OR5B2 OR5B21 OR5B3 OR5C1 OR5D13 OR5D14 OR5D16 OR5D18 OR5D3 OR5F1 OR5H1 OR5H14 OR5H15 OR5H2 OR5H6 OR5I1 OR5J2 OR5K1 OR5K2 OR5K3 OR5K4 OR5L1 OR5L2 OR5M1 OR5M10 OR5M11 OR5M3 OR5M8 OR5M9 OR5P2 OR5P3 OR5T1 OR5T2 OR5T3 OR5V1 OR5W2 OR6A2 OR6B1 OR6B2 OR6B3 OR6C1 OR6C2 OR6C3 OR6C4 OR6C6 OR6C65 OR6C68 OR6C70 OR6C74 OR6C75 OR6C76 OR6F1 OR6J1 OR6K2 OR6K3 OR6K6 OR6M1 OR6N1 OR6N2 OR6P1 OR6Q1 OR6S1 OR6T1 OR6V1 OR6X1 OR6Y1 OR7A10 OR7A17 OR7A5 OR7C1 OR7C2 OR7D2 OR7D4 OR7E24 OR7G1 OR7G2 OR7G3 OR8A1 OR8B12 OR8B2 OR8B3 OR8B4 OR8B8 OR8D1 OR8D2 OR8D4 OR8G1 OR8G5 OR8H1 OR8H2 OR8H3 OR8I2 OR8J1 OR8J2 OR8J3 OR8K1 OR8K3 OR8K5 OR8S1 OR8U1 OR8U3 OR8U8 OR8U9 OR9A2 OR9A4 OR9G1 OR9G4 OR9G9 OR9I1 OR9K2 OR9Q1 OR9Q2 OSGEP OSGEPL1 OSR1 OTUB1 OTUB2 OTUD5 OTUD7A OTUD7B OVCH1 OVCH2 OXER1 OXGR1 OXSR1 OXTR P2RY1 P2RY10 P2RY11 P2RY12 P2RY13 P2RY14 P2RY2 P2RY4 P2RY6 P2RY8 PAK1 PAK2 PAK3 PAK4 PAK5 PAK6 PAMR1 PAN2 PAPLN PAPPA PAPPA2 PARK7 PARL PASK PBK PCSK1 PCSK1N PCSK2 PCSK4 PCSK5 PCSK6 PCSK7 PCSK9 PDGFRA PDGFRB PDIK1L PDK1 PDK2 PDK3 PDK4 PDPK1 PEBP1 PEPD PGA3 PGA4 PGA5 PGC PGPEP1 PGPEP1L PGR PHEX PHKG1 PHKG2 PI15 PI16 PI3 PIGK PIK3C2A PIK3C2B PIK3C2G PIK3C3 PIK3CA PIK3CB PIK3CD PIK3CG PIK3R1 PIK3R2 PIK3R3 PIK3R4 PIK3R5 PIK3R6 PIM1 PIM2 PIM3 PINK1 PITRM1 PKDCC PKMYT1 PKN1 PKN2 PKN3 PLAT PLAU PLG PLK1 PLK2 PLK3 PLK4 PM20D1 PM20D2 PMPCA PMPCB PNCK PPARA PPARD PPARG PRCP PREP PREPL PRKAA1 PRKAA2 PRKACA PRKACB PRKACG PRKCA PRKCB PRKCD PRKCE PRKCG PRKCH PRKCI PRKCQ PRKCZ PRKD1 PRKD2 PRKD3 PRKDC PRKG1 PRKG2 PRKX PRLHR PROC PROKR1 PROKR2 PROZ PRP4K PRSS1 PRSS12 PRSS16 PRSS2 PRSS21 PRSS22 PRSS23 PRSS27 PRSS3 PRSS33 PRSS35 PRSS36 PRSS37 PRSS38 PRSS41 PRSS48 PRSS50 PRSS53 PRSS54 PRSS55 PRSS56 PRSS57 PRSS58 PRSS8 PRTN3 PSEN1 PSEN2 PSKH1 PSKH2 PSMA1 PSMA2 PSMA3 PSMA4 PSMA5 PSMA6 PSMA7 PSMA8 PSMB1 PSMB10 PSMB11 PSMB2 PSMB3 PSMB4 PSMB5 PSMB6 PSMB7 PSMB8 PSMB9 PSMC1 PSMC2 PSMC5 PSMD14 PSMD7 PSMF1 PTAFR PTEN PTGDR PTGDR2 PTGER1 PTGER2 PTGER3 PTGER4 PTGFR PTGIR PTH1R PTH2R PTK2 PTK2B PTK6 PTK7 PTP4A1 PTP4A2 PTP4A3 PTPDC1 PTPN1 PTPN11 PTPN12 PTPN13 PTPN14 PTPN18 PTPN2 PTPN20 PTPN21 PTPN22 PTPN23 PTPN3 PTPN4 PTPN5 PTPN6 PTPN7 PTPN9 PTPRA PTPRB PTPRC PTPRD PTPRE PTPRF PTPRG PTPRH PTPRJ PTPRK PTPRM PTPRN PTPRN2 PTPRO PTPRQ PTPRR PTPRS PTPRT PTPRU PTPRZ1 PTPRZ2 PXK PZP QPCT QRFPR R3HDML RAF1 RARA RARB RARG RCE1 RECK RELN REN RET RGR RHBDD1 RHBDL1 RHBDL2 RHBDL3 RHO RIOK1 RIOK2 RIOK3 RIPK1 RIPK2 RIPK3 RIPK4 RNASEL RNGTT RNPEP RNPEPL1 ROCK1 ROCK2 ROR1 ROR2 RORA RORB RORC ROS1 RPS6KA1 RPS6KA2 RPS6KA3 RPS6KA4 RPS6KA5 RPS6KA6 RPS6KB1 RPS6KB2 RPS6KC1 RPS6KL1 RRH RXFP1 RXFP2 RXFP3 RXFP4 RXRA RXRB RXRG RYK S1PR1 S1PR2 S1PR3 S1PR4 S1PR5 SBF1 SBF2 SBK1 SBK2 SCPEP1 SCRN1 SCRN2 SCRN3 SCTR SCYL1 SCYL2 SCYL3 SEC11A SEC11C SENP1 SENP2 SENP3 SENP5 SENP6 SENP7 SENP8 SERPINA1 SERPINA10 SERPINA11 SERPINA12 SERPINA2 SERPINA3 SERPINA4 SERPINA5 SERPINA6 SERPINA7 SERPINA9 SERPINB1 SERPINB10 SERPINB11 SERPINB12 SERPINB13 SERPINB2 SERPINB3 SERPINB4 SERPINB5 SERPINB6 SERPINB7 SERPINB8 SERPINB9 SERPINC1 SERPIND1 SERPINE1 SERPINE2 SERPINE3 SERPINF1 SERPINF2 SERPING1 SERPINH1 SERPINI1 SERPINI2 SGK1 SGK2 SGK3 SHH SIK1 SIK2 SIK3 SLK SLPI SMG1 SMO SNRK SPCS1 SPCS2 SPCS3 SPEG SPG7 SPINK1 SPINK13 SPINK14 SPINK2 SPINK4 SPINK5 SPINK6 SPINK7 SPINK8 SPINK9 SPINT1 SPINT2 SPINT3 SPINT4 SPOCK1 SPOCK2 SPOCK3 SPPL2A SPPL2B SPPL2C SPPL3 SRC SRMS SRPK1 SRPK2 SRPK3 SSH1 SSH2 SSH3 SSTR1 SSTR2 SSTR3 SSTR4 SSTR5 ST14 STAMBP STAMBPL1 STK10 STK11 STK16 STK17A STK17B STK24 STK25 STK3 STK31 STK32A STK32B STK32C STK33 STK35 STK36 STK38 STK38L STK39 STK4 STK40 STKLD1 STRADA STRADB STYK1 STYX STYXL1 SUCNR1 SYK TAAR1 TAAR2 TAAR5 TAAR6 TAAR8 TAAR9 TACR1 TACR2 TACR3 TAF1 TAF1L TAOK1 TAOK2 TAOK3 TAS1R1 TAS1R2 TAS1R3 TAS2R1 TAS2R10 TAS2R13 TAS2R14 TAS2R16 TAS2R19 TAS2R20 TAS2R3 TAS2R30 TAS2R31 TAS2R38 TAS2R39 TAS2R4 TAS2R40 TAS2R41 TAS2R42 TAS2R43 TAS2R45 TAS2R46 TAS2R5 TAS2R50 TAS2R60 TAS2R7 TAS2R8 TAS2R9 TASP1 TBCK TBK1 TBXA2R TEC TEK TESK1 TESK2 TEX14 TFPI TFPI2 TFRC TGFBR1 TGFBR2 THOP1 THRA THRB TIE1 TIMP1 TIMP2 TIMP3 TIMP4 TINAG TINAGL1 TLK1 TLK2 TLL1 TLL2 TMPRSS11A TMPRSS11B TMPRSS11D TMPRSS11E TMPRSS11F TMPRSS12 TMPRSS13 TMPRSS15 TMPRSS2 TMPRSS3 TMPRSS4 TMPRSS5 TMPRSS6 TMPRSS7 TMPRSS9 TNFAIP3 TNFAIP8 TNIK TNK1 TNK2 TNNI3K TNS1 TNS2 TNS3 TNS4 TP53RK TPP1 TPP2 TPSAB1 TPSB2 TPSD1 TPSG1 TPTE TPTE2 TRHDE TRHR TRIAP1 TRIB1 TRIB2 TRIB3 TRIO TRPM6 TRPM7 TRRAP TSHR TSSK1B TSSK2 TSSK3 TSSK4 TSSK6 TTBK1 TTBK2 TTK TTN TXK TYK2 TYRO3 TYSND1 UCHL1 UCHL3 UCHL5 UFSP1 UFSP2 UHMK1 ULK1 ULK2 ULK3 ULK4 UMODL1 USP1 USP10 USP11 USP12 USP13 USP14 USP15 USP16 USP17L1 USP17L2 USP17L3 USP17L5 USP18 USP19 USP2 USP20 USP21 USP22 USP24 USP25 USP26 USP27X USP28 USP29 USP3 USP30 USP31 USP32 USP33 USP34 USP35 USP36 USP37 USP38 USP39 USP4 USP40 USP42 USP43 USP44 USP45 USP46 USP47 USP48 USP49 USP5 USP50 USP51 USP53 USP54 USP6 USP7 USP8 USP9X USP9Y UTS2R VCPIP1 VDR VIPR1 VIPR2 VN1R1 VN1R2 VN1R3 VN1R4 VN1R5 VRK1 VRK2 VRK3 WEE1 WFDC1 WFDC10A WFDC10B WFDC11 WFDC12 WFDC13 WFDC2 WFDC3 WFDC5 WFDC6 WFDC8 WFDC9 WFIKKN1 WFIKKN2 WHR1 WNK1 WNK2 WNK3 WNK4 XCR1 XIAP XPNPEP1 XPNPEP2 XPNPEP3 YES1 YME1L1 YOD1 ZAP70 ZMPSTE24 ZRANB1
